Paper: PMC9262396
Source: Rummagene, which extracts columns of genes from supplementary tables. Genes are given as human symbols even where the study used another organism, and not in the table's order.

Column: supplementary_table_3_ddac026.xlsx-All_diff_exp_genes-Unnamed_1
Caption: genes that were underexpressed in SS (Fig. 1B) (Supplementary Material, Figs S4 and S5) (**Supplementary Material, Table S3**)  Click here for additional data file
Genes (119): HEY1, ADORA1, PKIB, RAB25, PTPN20, LDLRAD3, NRP1, FILIP1L, RIC3, WWC1, ODAD1, RIPK4, IGFBP3, EPHB2, RAB34, TSHZ2, MEIKIN, LRRC75A, INSC, AFDN, SEPTIN10, FGF9, FZD8, ZNF883, C1QA, C2orf81, PARD3B, GREM2, NPTXR, ATAD3C, SLC22A31, OVCH1, ZNF311, TFCP2L1, EVC, NAP1L2, TMEM158, SASH1, KRT23, ZBTB7C, PLAAT1, RADX, CXXC4, GPC4, ADD2, CLDN23, SH3PXD2A, CFH, MCAM, COL16A1, TDRD1, KAZN, CTTNBP2, DAAM2, TMEM86A, HTRA1, NBPF15, DSEL, PINLYP, EVC2, PNMA6A, CYP2E1, KLHL34, ATP9A, MMRN2, TSHZ3, OLFML2A, FOXJ1, WNT7A, CD1E, LEP, SYDE2, FHIP1A, DSC2, SLC22A17, COL6A1, SLC45A1, HGD, SNTG2, TCEAL2, KIRREL2, HOXC4, PLXNA2, NAP1L3, WWC2, NEO1, HOXA4, SEMG1, SLC9C1, PRSS35, GRB7, LPIN3, PGA3, ME1, KCND3, NEXMIF, NHERF2, DLX4, PSMA8, NECTIN3, CLDN4, UACA, PRPH2, TSPEAR, HCAR1, APBA1, TRIM61, RTKN, CPNE4, PTP4A3, TRPC6, WLS, PGA4, MYO10, SORCS3, TP53TG3D, TRPC1, CACNA1I, TUB

Column: supplementary_table_2_ddac026.xlsx-table_diff_exp_genes_discovery-Unnamed_1
Caption: that were consistent between the discovery and validation sample sets (23 overexpressed, 18 underexpressed) (**Supplementary Material, Table S2**)  Click here for additional data file
Genes (54): MEIKIN, NEO1, SEPTIN10, RAB25, TP53TG3D, DYNLRB2, CFH, SNTG2, DLX4, ODAD1, KRT23, LONRF3, RADX, SMPDL3A, PPP4R4, NECTIN3, OVCH1, TSHZ3, TDRD1, AFDN, HTRA1, RIC3, PRRG2, TCEAL2, FAM110C, TPBG, HOXC4, TMEM171, NRP1, NOTCH4, HCAR1, PSMA8, NTN4, BMPR1A, CD1E, CPNE4, ATAD3C, HEY1, FOXJ1, KIRREL2, IGFBP3, FGF9, PDE6G, MAEL, PLXNA2, ANKRD29, LEP, RTKN, TRPC1, PINLYP, NPTXR, MCAM, PRPH2, UACA
